Gene lists read by software from the paper's tables and supplementary files (Rummagene). Names were converted to human gene symbols, whatever the organism studied; row order is not kept.

Genes (12): SDHB, CLCN6, CASP9, TMEM51, PADI3, PADI2, SLC25A34, NECAP2, ATP13A2, PINK1, REM2, FBXO42
Column: pgen.1002304.s010.doc-0-Gene_name
Caption: 81.17–87.29 Mb on CFA2, we evaluated 14 genes for late-onset NCL in Tibetan terriers (**Table S5**)  Candidate genes evaluated for late-onset NCL in Tibetan terriers. Gene name, annotation by NCBI or Ensembl, position in mega bases (Mb) and involvement in disease/function of genes in human.(DOC)  Click here for additional data file

Paper: PMC3192819
